Paper: PMC5006166 (part 2 of 26)
Source: Rummagene, which extracts columns of genes from supplementary tables. Genes are given as human symbols even where the study used another organism, and not in the table's order.

Column: srep32404-s2.csv--gene_3
Caption: Supplementary Information
Genes (2090): AAAS, AADAC, ABCA12, ABCA13, ABCA4, ABCA7, ABCB11, ABCB5, ABCC5, ABCC6, ABHD16A, ABI3BP, ABO, ABRAXAS2, ABTB2, ACAD11, ACAN, ACBD6, ACKR1, ACO1, ACOT9, ACOXL, ACSF3, ACSM1, ACSS1, ACTA2, ACTG1, ACTN4, ACVR1, ADA2, ADAD1, ADAM12, ADAM22, ADAM23, ADAM28, ADAM32, ADAMTS12, ADAMTS16, ADAMTS17, ADAMTS6, ADAMTS9, ADCY10, ADCY8, ADCY9, ADD2, ADGRE1, ADGRF5, ADGRG6, ADGRL2, ADGRL3, ADPRS, ADRA1A, ADRA1D, AEBP1, AFAP1, AFF1, AFF3, AGBL1, AGBL3, AGTR1, AGTR2, AHCYL2, AHI1, AHRR, AIF1, AIFM2, AIG1, AJAP1, AK5, AK9, AKAP12, AKAP13, AKAP6, AKAP7, AKAP9, AKNA, AKNAD1, AKR1C3, ALCAM, ALDH18A1, ALDH1A2, ALDH1L1, ALDH2, ALDH9A1, ALG14, ALG6, ALG8, ALK, ALOX15, ALPK1, ALPL, ALX4, AMPH, ANGPT1, ANGPTL4, ANK1, ANKLE1, ANKRD11, ANKRD12, ANKRD22, ANKRD44, ANKRD6, ANKS1B, ANO2, ANO3, ANO4, ANPEP, ANXA4, ANXA9, AOAH, AOX1, AP1G1, AP1S3, APBB1IP, APCDD1, APEH, APLP2, APOBEC3H, APOBEC4, APOC1, APOLD1, APOM, AQR, ARB2A, ARC, ARG1, ARHGAP10, ARHGAP20, ARHGAP24, ARHGAP26, ARHGAP42, ARHGEF18, ARHGEF28, ARHGEF3, ARID1B, ARID3A, ARID5B, ARK2C, ARL15, ARMC9, ARMH4, ARNT2, ARPC5, ASAP1, ASCC2, ASPA, ASPH, ASTN1, ASTN2, ASXL3, ATCAY, ATE1, ATF6B, ATG5, ATL1, ATM, ATP10A, ATP10B, ATP11A, ATP13A4, ATP2B4, ATP2C2, ATP6V0A4, ATP6V1B1, ATP6V1C2, ATP8A1, ATP9A, ATRNL1, ATXN1, ATXN2, ATXN2L, AUH, AUP1, AVEN, AVL9, AXIN1, BACH1, BAIAP2L1, BANK1, BARX1, BARX2, BAZ1B, BAZ2B, BBS5, BBS9, BCAR1, BCHE, BCL11A, BCL11B, BCL2, BCO2, BCR, BEAN1, BEND5, BFSP2, BICD1, BID, BIN2, BLK, BLM, BMAL2, BMP5, BMPER, BMPR1A, BNC2, BORCS7, BORCS8, BPIFA1, BPIFA3, BPIFC, BRAP, BRD2, BRINP2, BRINP3, BRIP1, BSG, BSN, BTBD10, BTBD9, BTN2A1, BTN3A2, BTRC, C12orf42, C12orf75, C14orf132, C14orf39, C17orf78, C1QTNF7, C1orf159, C1orf174, C2, C22orf31, C2CD2, C6orf47, C8orf34, CA10, CAB39L, CABS1, CACNA1A, CACNA1E, CACNA2D1, CACNA2D2, CACNA2D3, CACNA2D4, CACNB1, CACNB2, CADM1, CADM2, CADM3, CADPS, CADPS2, CALCA, CALCR, CALD1, CAMK1D, CAMK1G, CAMK4, CAMKK1, CAMSAP1, CAMSAP2, CANX, CAPN14, CAPN2, CAPN7, CARD9, CARMIL1, CASP8, CASQ2, CAST, CASZ1, CATSPER4, CATSPERB, CAV2, CBX7, CCDC148, CCDC3, CCDC33, CCDC38, CCDC62, CCDC68, CCDC69, CCDC81, CCDC83, CCDC91, CCM2, CCND3, CCNY, CCR2, CCT2, CD160, CD163, CD163L1, CD200, CD226, CD247, CD276, CD44, CD53, CD55, CD80, CDC37, CDC42, CDC42BPB, CDC42BPG, CDC42SE1, CDCA7L, CDCP1, CDH12, CDH13, CDH15, CDH2, CDH26, CDH4, CDH5, CDH8, CDH9, CDK10, CDK12, CDK14, CDK5RAP1, CDK5RAP2, CDK6, CDK8, CDKAL1, CDKN2A, CDKN2B, CDSN, CDYL, CELA1, CELF2, CELSR1, CEMIP, CEMIP2, CENPP, CENPQ, CEP112, CEP152, CEP43, CEP57L1, CEP89, CERS6, CES1, CES5A, CFAP47, CFAP58, CFAP77, CFDP1, CFH, CFHR3, CFTR, CHD6, CHEK2, CHN1, CHRM2, CHRM5, CHRNA1, CHRNA5, CHRNG, CHST11, CHST15, CHST3, CIITA, CILK1, CILP2, CKAP5, CKM, CLCA1, CLCN6, CLDN14, CLDN2, CLEC12B, CLPTM1L, CLSTN2, CLTCL1, CLU, CLYBL, CMIP, CMTM8, CNDP2, CNNM2, CNOT1, CNPY3, CNTN1, CNTN5, CNTN6, CNTNAP4, CNTNAP5, CNTRL, COA8, COG3, COG5, COL11A1, COL11A2, COL13A1, COL14A1, COL19A1, COL1A2, COL22A1, COL23A1, COL25A1, COL27A1, COL28A1, COL2A1, COL4A1, COL4A2, COL4A3, COL4A4, COL5A1, COLEC12, COLGALT1, COMMD1, COMMD10, CORO7, COTL1, COX7B2, CPAMD8, CPB1, CPEB4, CPED1, CPLX2, CPM, CPN1, CPNE4, CPNE7, CPNE9, CPS1, CPT1A, CPVL, CRACR2A, CREB3L2, CREB5, CREBL2, CRISPLD1, CRMP1, CRP, CRTC1, CRX, CRYAA, CSF1R, CSGALNACT1, CSMD1, CSMD2, CSMD3, CSNK2A1, CSRNP3, CSRP1, CSTA, CT83, CTNNA3, CTNNBL1, CTNND2, CTU2, CUBN, CUL9, CUX1, CXADR, CYB5A, CYP1B1, CYP27C1, CYP2C8, CYP4F8, CYP7B1, CYRIB, CYTH1, DAAM1, DAB1, DAB2, DACH1, DAP, DARS1, DBN1, DBNDD1, DBNL, DCAKD, DCBLD1, DCC, DCDC2, DCHS2, DCLK1, DCLK3, DCP1B, DCST1, DCSTAMP, DCT, DCUN1D5, DDR1, DDRGK1, DDX31, DDX39B, DEF8, DENND1B, DENND2A, DENND3, DENND4A, DENND4B, DEPDC5, DEUP1, DGKH, DGKQ, DHRS3, DHX16, DIDO1, DIO1, DIP2C, DKK3, DLC1, DLG2, DLGAP1, DMD, DMPK, DNAAF10, DNAAF9, DNAH10, DNAH11, DNAH3, DNAH8, DNAH9, DNAJC16, DNAJC6, DNASE2B, DNER, DNM3, DNMBP, DNTTIP1, DOCK1, DOCK3, DOCK4, DOCK5, DOCK7, DOCK8, DOK6, DOT1L, DPEP1, DPF3, DPH2, DPP10, DPP8, DPY30, DPYD, DRD2, DRGX, DSCAM, DSCAML1, DSE, DSTYK, DTHD1, DTNB, DTWD2, DTX4, DUS4L, DUSP14, DUSP16, DUXA, DYM, DYNC1I1, DZANK1, E2F1, EBF4, ECI2, ECM2, EEPD1, EFCAB11, EFCAB14, EFCAB6, EFEMP1, EFHC2, EHMT1, EIF2AK1, EIF2B3, EIF3A, EIF3K, EIF3L, ELAVL4, ELF1, ELL, ELMO1, ELP1, EMC8, EML2, EML6, ENAH, ENPEP, EPHX1, EPO, EPSTI1, ERAP2, ERBB4, ERCC4, ERGIC1, ERO1A, ERO1B, ERP44, ESR1, ESRRG, ETV6, EXOC1, EXOC4, EYA1, EYA2, EYA4, EYS, F13A1, F2, FA2H, FADS1, FAM110B, FAM124B, FAM133A, FAM135B, FAM13A, FAM149A, FAM184B, FAM217A, FAM234A, FAM3C, FAM53B, FAM78B, FARSA, FAS, FAT1, FAT3, FAT4, FBLIM1, FBLN1, FBN2, FBXL17, FBXL20, FBXL7, FBXO11, FBXO21, FBXO38, FBXO42, FBXW11, FDFT1, FECH, FEN1, FER, FGD5, FGD6, FGF10, FGF12, FGF13, FGF14, FGGY, FHIT, FHOD3, FKBP6, FKTN, FLACC1, FLNB, FLOT1, FLT1, FMN1, FMN2, FN1, FNDC3B, FOCAD, FOS, FOXK1, FOXO3, FOXP1, FRA10AC1, FREM2, FRMD3, FRMD6, FRY, FSTL4, FTO, FUBP3, FUT2, FUT7, FXYD1, FXYD3, FYB1, G6PD, GABBR1, GABBR2, GABRB1, GABRG3, GADL1, GAL, GALNT10, GALNT14, GALNT17, GALNT18, GALNT5, GALNTL5, GALNTL6, GAREM1, GARIN2, GAS7, GATAD2A, GBE1, GDF5, GEMIN7, GET1, GFAP, GFM1, GFOD1, GFRA1, GGT1, GIGYF1, GJB2, GLI2, GLIPR2, GLIS2, GLIS3, GLT1D1, GLT8D1, GLT8D2, GMDS, GNA12, GNA14, GNAO1, GNAS, GNG4, GNG7, GOLGA1, GOLGA8H, GOLGB1, GP1BA, GPA33, GPANK1, GPC6, GPLD1, GPM6A, GPR156, GPR158, GPR160, GPR176, GPR183, GPR19, GPR35, GPR37, GPR65, GPR88, GRAMD1B, GRB10, GRB2, GREB1, GRIA4, GRID2, GRIK2, GRIK4, GRIN2A, GRIN2B, GRIP1, GRK4, GRK5, GRK6, GRM1, GRM4, GRM5, GRM7, GRM8, GSDMA, GSDMB, GSDME, GSG1, GSTA4, GSTM1, GTF2H1, GTF2H4, GUCY1A2, GYPC, HAO1, HAPLN1, HAUS1, HBB, HBG1, HBZ, HDAC4, HDAC7, HDAC9, HECTD4, HECW1, HEPHL1, HERC2, HFE, HHLA2, HIC2, HIF1AN, HIP1, HIRA, HIVEP3, HK2, HKDC1, HLA-B, HLA-C, HLA-DOB, HLA-DPA1, HLA-DPB1, HLA-DQA2, HLA-DRA, HLA-DRB1, HLTF, HMCN1, HMCN2, HNF1A, HORMAD2, HOXC4, HPR, HPSE, HS3ST3A1, HS6ST3, HSD11B1, HSD17B12, HSDL2, HSPA14, HSPA1B, HSPA1L, HSPB8, HSPE1-MOB4, HTR1E, HTR4, HTT, HUNK, HYCC1, HYKK, IBSP, ICAM1, ICAM3, ICAM5, IDO2, IDUA, IFIT1B, IFNGR1, IFNL3, IFNLR1, IFRD1, IFT74, IFT80, IGF2BP1, IGF2R, IGLL1, IGSF21, IKZF3, IL10, IL12B, IL12RB2, IL13, IL17F, IL17RC, IL17RD, IL18R1, IL21R, IL26, IL27, IL2RB, IL33, IL33R, IL38, IL40, IL5RA, IL6R, IL7R, ILDR1, ILF2, ILF3, IMPG2, INAVA, INO80, INPP4B, INPP5A, INPP5B, INSIG2, INSR, INTS11, INTS13, INTS2, IP6K3, IPCEF1, IPMK, IPO11, IPO8, IQGAP2, IRAG1, IREB2, IRF5, ISG20, ISM1, ITGA1, ITGA3, ITGA4, ITGAM, ITGAX, ITIH1, ITIH3, ITIH5, ITPA, ITPK1, ITPKB, ITPR1, ITPR3, ITPRID2, JAKMIP1, JAKMIP3, JARID2, JAZF1, JPH3, KANK1, KANSL1L, KAT2B, KAZN, KCNAB1, KCNAB2, KCNB1, KCNB2, KCND2, KCND3, KCNG2, KCNH1, KCNH8, KCNIP1, KCNIP4, KCNJ6, KCNK10, KCNK12, KCNK17, KCNK2, KCNK5, KCNMA1, KCNMB3, KCNN3, KCNQ1, KCNQ5, KCTD16, KDM1A, KDM3A, KHDRBS2, KIAA0040, KIAA1217, KIAA1958, KIF13B, KIF16B, KIF20B, KIF26B, KIF6, KIF7, KIFC3, KIRREL1, KIRREL3, KIZ, KLF12, KLF5, KLHL22, KLHL32, KLHL33, KLHL7, KMT5C, KPNA5, KRT1, KRT33A, KRT73, KYNU, L3MBTL4, LACTB2, LAMA2, LAMA3, LAMB1, LAMC2, LARGE1, LARGE2, LARP6, LARS2, LBX1, LCOR, LDLRAD4, LEKR1, LEMD2, LGALS13, LGMN, LGR4, LHFPL2, LHFPL3, LHFPL5, LHFPL6, LHX6, LIFR, LILRB4, LIMCH1, LIMS1, LIN28A, LIN7C, LINGO2, LIPC, LLGL1, LMNTD1, LNX2, LOXHD1, LOXL1, LPCAT1, LPP, LRBA, LRIG1, LRP2, LRP5, LRPAP1, LRRC18, LRRC2, LRRC20, LRRC34, LRRC4C, LRRC7, LRRIQ4, LSM11, LSM4, LSP1, LSS, LST1, LTA, LTA4H, LTBP1, LTBP2, LTC4S, LUC7L, LUZP1, LXN, LY6G6C, LY6G6F, LY6K, LYN, LZTR1, LZTS2, MACF1, MAD1L1, MAGI1, MAGI2, MAGOH, MAK, MAML1, MAML2, MAMLD1, MAN1C1, MAN2B2, MAOA, MAP2K5, MAP3K5, MAP3K7, MAP3K7CL, MAP3K8, MAP4K4, MAPK4, MAPKAP1, MAPT, MARK4, MAST3, MATN2, MBP, MBTPS2, MC1R, MCC, MCCC2, MCF2L, MCHR2, MCPH1, MCTP2, MDGA2, MEAF6, MECOM, MED24, MED27, MEF2C, MEF2D, MEGF11, MEGF9, METTL24, MEX3C, MFHAS1, MFN2, MGAT4C, MGAT5, MGAT5B, MGST2, MGST3, MIA3, MICB, MIIP, MIMS1, MINDY4, MIS18BP1, MITF, MKKS, MKX, MLF1, MME, MMP17, MMP2, MMP20, MMP25, MMS22L, MN1, MOB4, MOGAT1, MORC1, MPP4, MPP7, MPPED2, MPRIP, MRAS, MRPL37, MRPL4, MRPL43, MRRF, MS4A6A, MSH2, MSH3, MSH5, MSI2, MSRA, MSRB3, MTAP, MTDH, MTG1, MTHFS, MTMR3, MTURN, MTUS1, MTX1, MUC21, MUSK, MVB12B, MVK, MX2, MXI1, MXRA7, MYB, MYEF2, MYH14, MYH6, MYH7B, MYH9, MYL2, MYLK, MYLK4, MYNN, MYO16, MYO18B, MYO19, MYO1D, MYO5A, MYO5B, MYPN, MYT1, NAA60, NACA2, NACC2, NALCN, NALF1, NAP1L4, NAT8, NAV3, NBAS, NBEA, NCAM2, NCAPH2, NCK2, NCOA1, NCOA6, NCOR2, NDC80, NDFIP1, NDST1, NDST4, NDUFB10, NDUFB6, NDUFB9, NDUFS4, NEDD4, NEDD4L, NEDD9, NEGR1, NELFE, NELL1, NELL2, NETO1, NF1, NFASC, NFATC2, NFIB, NFIC, NFKB1, NFKBIL1, NFRKB, NGF, NHS, NIBAN1, NID1, NIPAL4, NKAIN2, NKAIN3, NKX2-3, NKX2-6, NLGN1, NLGN4X, NLRC5, NLRP11, NLRP13, NLRP4, NMNAT2, NMT1, NOC3L, NOD2, NOL4, NOS1, NPAS2, NPLOC4, NPRL3, NPSR1, NR3C2, NR5A2, NRG3, NRG4, NRIP1, NRP2, NRXN2, NT5DC1, NTMT1, NTN1, NTNG2, NTRK2, NTRK3, NUDCD1, NUDT17, NUFIP1, NUGGC, NUP205, NUP210, NUP35, NUP58, NUP62, NWD2, NXPE1, NXPE4, NXPH1, NXPH2, OARD1, OBP2A, OCA2, OLA1, OLFM3, OLFML2B, ONECUT3, OPRM1, OPTN, OR10J1, OR2L13, OR51B2, OR51B5, OR51B6, OR51E2, OR51F1, OR51I1, OR52I2, OR8A1, OR9Q1, OSBP2, OSBPL10, OSBPL1A, OSBPL5, OSBPL8, OSGIN1, OTOG, OTOGL, OTUD3, P2RY12, P2RY2, PAAF1, PACRG, PAG1, PALM2AKAP2, PANK1, PANX1, PAPSS1, PARD3, PARK7, PARP1, PARVA, PATJ, PAX5, PAX8, PAX9, PBX1, PBX2, PC, PCCA, PCDH11X, PCDH9, PCIF1, PCM1, PCMTD1, PCNP, PCNT, PCSK2, PCSK5, PCSK6, PDE10A, PDE11A, PDE1A, PDE1C, PDE3A, PDE4D, PDE6C, PDE7B, PDE8A, PDE8B, PDGFD, PDGFRL, PDILT, PDSS1, PDXDC1, PDZRN3, PEBP4, PEPD, PEX14, PEX5L, PFKP, PGBD1, PGLYRP3, PGR, PHACTR1, PHACTR3, PHEX, PHF2, PHF20, PHRF1, PIAS2, PIGN, PIGQ, PIGU, PIK3AP1, PIK3CB, PIK3CG, PIP5K1B, PITPNC1, PITRM1, PIWIL4, PKD2L1, PKHD1, PKIA, PKNOX2, PLA2G4A, PLA2G4C, PLA2G6, PLAGL1, PLB1, PLCB1, PLCG2, PLCL1, PLCXD3, PLEKHA6, PLEKHA7, PLEKHD1, PLEKHG1, PLEKHM3, PLK3, PLOD1, PLPP3, PLPPR1, PLS1, PLS3, PLXDC2, PLXNA2, PLXNA4, PMEPA1, PNKD, PNO1, PNPLA3, PNPLA6, POC1B, POLQ, POLR1D, POLR1H, POLR3C, POP4, POPDC1, POU2F1, POU2F3, POU5F1, PPA2, PPARD, PPARGC1A, PPAT, PPFIBP2, PPHLN1, PPIL2, PPM1H, PPP4R3A, PPT1, PPT2, PRB2, PRCP, PRDM10, PRDM11, PRDM14, PRDM15, PRDM16, PREX1, PREX2, PRICKLE2, PRIM2, PRKAA1, PRKAG2, PRKAR2B, PRKCA, PRKCB, PRKCH, PRKCQ, PRKN, PRMT1, PRMT7, PRMT8, PRNP, PROM1, PRPF18, PRR16, PRR5, PRR5L, PRRC2A, PRUNE1, PSCA, PSMB4, PSMD3, PSORS1C2, PTBP3, PTCH2, PTCHD1, PTGER3, PTGES, PTGFR, PTGIR, PTGS2, PTK7, PTPDC1, PTPN14, PTPN9, PTPRE, PTPRG, PTPRJ, PTPRK, PTPRM, PTPRR, PTPRZ1, PUM1, PVALEF, PXDNL, PXK, PXMP4, PYGL, PYROXD2, QSER1, QTGAL, RAB10, RAB14, RAB20, RAB3C, RAB3GAP1, RAB40C, RAB5A, RAB6B, RABGAP1L, RAD1, RAD51B, RALY, RAMP1, RANBP1, RANBP3L, RARB, RASAL2, RASGEF1C, RASGRF1, RASGRF2, RASL10B, RASSF5, RAVER1, RBFOX1, RBFOX2, RBM11, RBM26, RBP1, RCAN2, RCL1, RCVRN, RDH5, RECQL, RELA, RELN, REPS2, RERG, RFC2, RFT1, RFTN1, RFX2, RFX3, RGMA, RGS12, RGS5, RGS6, RGS7, RHD, RHPN2, RIC8B, RIIAD1, RIMBP2, RIMS1, RIN3, RIPK4, RIT1, RMDN2, RNF115, RNF144B, RNF149, RNF150, RNF152, RNF181, RNF182, RNF212, RNF220, RNF43, RNF5, RNF7, RNGTT, RNLS, ROBO1, ROBO2, ROPN1, ROR1, ROR2, RORA, RORB, RORC, RPA3, RPE65, RPRD2, RPS11, RPS6KA2, RPS6KA5, RPTOR, RRM1, RSBN1, RSPH1, RSPH14, RSPH4A, RSPO2, RSRP1, RSU1, RTEL1, RTF2, RTP3, RUBCN, RUNDC3B, RUNX1, RUNX1T1, RUNX2, RWDD1, RXFP2, RYR3, S1PR2, SAFB2, SAMD12, SAMD4A, SAMD9, SAMD9L, SAMM50, SAR1A, SASH1, SATB1, SATB2, SAXO1, SBF1, SCAI, SCAND3, SCAPER, SCCPDH, SCD5, SCFD2, SCHIP1, SCML4, SCN1A, SCN2B, SCN3A, SCN8A, SCNN1B, SCTR, SCUBE1, SDC2, SDK2, SDR9C7, SEC14L5, SEC23A, SEL1L3, SELENOW, SEMA3A, SEMA3C, SEMA3E, SEMA4G, SEMA5A, SEMA6B, SENP6, SERGEF, SERINC5, SERPINA1, SERPINB5, SERPINE2, SERPING1, SETBP1, SEZ6L2, SF3B1, SFMBT1, SFRP1, SFTA2, SGCG, SGCZ, SGK1, SGMS1, SGPL1, SGSH, SGSM1, SH2B3, SH3GL2, SH3RF1, SH3TC1, SHANK2, SHISA6, SHISA9, SHKBP1, SHQ1, SHROOM3, SIGIRR, SIM1, SIRPA, SIRT4, SIX6, SKAP1, SKIC2, SKIL, SLAIN2, SLC10A7, SLC12A9, SLC13A1, SLC13A3, SLC14A1, SLC14A2, SLC15A4, SLC17A3, SLC17A8, SLC1A2, SLC22A1, SLC22A2, SLC22A3, SLC24A2, SLC24A5, SLC25A37, SLC25A43, SLC26A3, SLC26A5, SLC26A9, SLC28A3, SLC29A3, SLC2A11, SLC2A13, SLC2A9, SLC30A8, SLC34A1, SLC35F1, SLC35F3, SLC35F4, SLC36A4, SLC38A7, SLC39A1, SLC39A10, SLC39A11, SLC44A4, SLC45A2, SLC47A1, SLC4A4, SLC4A5, SLC5A12, SLC67A1, SLC6A17, SLC6A20, SLC6A5, SLC7A8, SLC7A9, SLC8A1, SLC8A3, SLC9A1, SLC9A9, SLCO1B1, SLCO5A1, SLF2, SLIT2, SLIT3, SLX4, SMAD1, SMAD3, SMAD7, SMAP2, SMG6, SMIM8, SMOC1, SMOC2, SMTN, SMU1, SMYD2, SMYD3, SNAP47, SNCA, SND1, SNRNP48, SNRPC, SNRPD3, SNTA1, SNTB1, SNTG1, SNX13, SNX24, SNX27, SNX9, SOD2, SORBS1, SORBS2, SORCS1, SORL1, SOX17, SOX5, SOX6, SP1, SP7, SPAG16, SPAST, SPATA13, SPATA31E1, SPATA33, SPATA6L, SPATS2L, SPEF2, SPHKAP, SPIDR, SPINK8, SPINT1, SPMIP2, SPOCK3, SPON1, SPRED3, SPSB1, SPTA1, SPTBN4, SPTBN5, SQOR, SRBD1, SRCIN1, SRD5A2, SRGAP1, SRP72, SRPK1, SRRM4, ST18, ST6GALNAC3, ST8SIA2, ST8SIA6, STAMBPL1, STARD13, STAT3, STAT5B, STIM1, STK10, STK11, STK24, STK3, STK31, STK32B, STK32C, STK36, STK38L, STK4, STK40, STMN2, STON2, STOX1, STOX2, STPG2, STRN3, STRN4, SULF2, SULT1B1, SULT2B1, SULT4A1, SUMF2, SURF4, SUSD4, SUSD5, SUV39H2, SV2B, SV2C, SVEP1, SVIL, SYCE3, SYNDIG1, SYNE1, SYNPO, SYT1, SYT14, SYT17, SYT9, TAB2, TACC2, TACC3, TAF15, TAF1B, TAF3, TAF4, TAF5L, TAFA2, TAFA5, TANC1, TAP1, TBC1D21, TBC1D22A, TBC1D2B, TBC1D31, TBC1D5, TBC1D9, TBCA, TBCEL, TBCK, TBX10, TBX2, TBX21, TCERG1, TCF19, TCF25, TCF3, TCF4, TCF7L1, TCF7L2, TDO2, TECPR1, TECRL, TECTB, TEKTL1, TENM2, TENM4, TERT, TESMIN, TET2, TEX12, TEX36, TFAP2B, TFAP2D, TFB1M, TFDP2, TFF1, TFR2, TFRC, TGFB1, TGFBR2, TGFBR3, THBD, THPO, THRB, THSD7A, THSD7B, TIAM1, TIAM2, TICRR, TIMELESS, TIMM21, TIMM23, TIMP2, TIMP3, TIPARP, TJP2, TLE4, TLL1, TLN2, TLR1, TLR10, TM9SF4, TMC2, TMCO1, TMEM108, TMEM131L, TMEM132C, TMEM132D, TMEM183A, TMEM201, TMEM213, TMEM233, TMEM258, TMEM263, TMEM79, TMOD1, TMPO, TMPRSS15, TMPRSS4, TMPRSS6, TMTC1, TMTC2, TNFAIP3, TNFRSF11A, TNFRSF11B, TNFRSF13B, TNFRSF19, TNFSF15, TNIK, TNIP1, TNKS, TNNT2, TNNT3, TNPO3, TNR, TNRC6B, TNXB, TOGARAM1, TOP3B, TOPAZ1, TOX2, TP63, TP73, TPTE2, TRAM2, TRAPPC11, TRAPPC9, TRDN, TREM1, TRIM10, TRIM15, TRIM31, TRIM41, TRIM46, TRIM9, TRMT2A, TRMT9B, TRPM3, TRPS1, TSBP1, TSHR, TSHZ2, TSPAN11, TSPAN14, TSPAN15, TSPAN18, TSPEAR, TSPYL5, TTC3, TTC7A, TTC7B, TTL, TTLL11, TUBD1, TUSC3, TYK2, TYMP, TYR, TYRO3, UBASH3B, UBE2D2, UBE2J1, UBE2L3, UBE2Q2, UBE2V1, UBE3C, UBE4B, UBLCP1, UBQLNL, UBR7, UBXN11, UCK2, UFSP1, UGGT2, UGT1A10, UGT2B7, UGT3A2, ULK4, UMOD, UMODL1, UPB1, UPK1B, UQCC1, URI1, UROC1, USF3, USH2A, USP3, USP40, USP43, USP47, USP8, UTRN, UTS2B, VANGL1, VARS2, VASH2, VAV2, VAV3, VAX2, VEZT, VIT, VLDLR, VOPP1, VPS37A, VRK1, VSTM1, VSTM2A, VSTM4, VWA7, VWA8, WASL, WDFY4, WDPCP, WDR12, WDR25, WDR33, WDR37, WDR72, WDR82, WIPF1, WIPF3, WLS, WNK2, WNT16, WNT3, WNT3A, WNT4, WRN, WWC1, WWOX, WWP2, XIRP2, XKR4, XKR6, XKR9, XPO7, XRN1, XYLT1, YBX3, YDJC, YEATS2, YES1, YJEFN3, YRDC, ZBP1, ZBTB20, ZBTB38, ZBTB7C, ZC3H3, ZC3HAV1, ZDHHC19, ZDHHC6, ZFAT, ZFHX3, ZFP90, ZFP91, ZFPM2, ZFYVE28, ZGPAT, ZMAT4, ZMIZ1, ZMYND11, ZNF112, ZNF165, ZNF207, ZNF282, ZNF300, ZNF311, ZNF366, ZNF385B, ZNF395, ZNF396, ZNF415, ZNF423, ZNF468, ZNF488, ZNF516, ZNF521, ZNF555, ZNF607, ZNF608, ZNF638, ZNF667, ZNF697, ZNF71, ZNF789, ZNF804B, ZNF81, ZNF831, ZRANB3, ZSCAN26, ZSWIM3
